Paper: PMC9482157
Source: Rummagene, which extracts columns of genes from supplementary tables. Genes are given as human symbols even where the study used another organism, and not in the table's order.

Column: 12882_2022_2936_MOESM1_ESM.docx-5-Betweenness
Caption: We selected **1**  Additional file 1: Supplement Figure 1. Biological process enrichment analysis of module genes. Supplement Figure 2. Cellular component enrichment analysis of module genes. Supplement Figure 3. Molecular function enrichment analysis of module genes. Supplement Figure 4. KEGG enrichment analysis of modules genes. Supplement Figure 5. Expression profile of core genes involved in angiogenesis in GSE115857. The red nodes represent up-regulated DEGs with a p value of <0.05 and logFC >1.0; the green nodes represent down-regulated DEGs with a p value of <0.05 and logFC <–1.0. Supplement Table 1. Profiles and data of patients. Supplement Table 2. The top 15 biological process of DEGs. Supplement Table 3. The top 15 Kyoto Encyclopedia of Genes and Genomes (KEGG) pathways of DEGs. Supplement Table 4. The most significant biological process enriched for the genes involved in six modules. Supplement Table 5. Kyoto Encyclopedia of Genes and Genomes (KEGG) pathways enriched for genes involved in 6 modules. Supplement Table 6. The top 30 hub genes rank in cytoHubba. Supplement Table 7. Gene sets enriched in phenotype high
Genes (30): XPO1 VEGFA ALDH18A1 B2M EIF4G1 ARRB1 KDM1A H2BC21 FOS CCL2 RPLP0 G6PD CD34 CTTN POLR2A RAB11A KEAP1 CREB1 EPRS1 RB1 TFRC BCL2L1 GSK3B VCL SOCS3 JUN SYK SREBF1 ALB RPSA

Column: 12882_2022_2936_MOESM1_ESM.docx-5-Bottleneck
Genes (30): LMNA POSTN PSMA4 VEGFA GAD2 JUN RAB11A VCL IRAK1 ALDH18A1 G6PD RB1 GSK3B BCL2L1 SUCLG2 ALB SLC35A2 EPRS1 CYFIP1 FOS CREB1 RTN4 SREBF1 CCND2 KEAP1 CCL2 SPHK1 CTTN POU5F1 CD34

Column: 12882_2022_2936_MOESM1_ESM.docx-5-Eccentricity
Genes (30): PLCG1 FOS POLR2A ANAPC4 MAPK11 NACC2 VEGFA XPO1 EFNA5 DPYSL2 EPRS1 KDM1A H2BC15 JUN PPP2R1B CASP1 AXIN2 PML SMARCD3 RPSA NR4A2 CDC27 H2BC21 RB1 RPL10 RTN4 G6PD CD34 CCND2 CASP2

Column: 12882_2022_2936_MOESM1_ESM.docx-5-EPC
Genes (30): SIAH1 ANAPC4 ANAPC11 PRKN TFRC FBXL19 VCAM1 GSK3B BCL2L1 CDC23 POLR2A VHL H2BC21 SOCS3 JUN KEAP1 KCTD6 B2M SHC1 CD34 FBXW2 FBXL5 ALB CCL2 CREB1 ICAM1 FOS ASB6 VEGFA CDC27

Column: 12882_2022_2936_MOESM1_ESM.docx-5-MNC
Genes (30): SOCS3 ICAM1 VHL CTTN CREB1 TFRC POLR2A H2BC15 GSK3B PRKN VCAM1 CCL2 RPSA ALB SHC1 JUN BCL2L1 B2M RAB11A ARRB1 AVP EPRS1 VEGFA FOS KEAP1 H2BC21 CDC27 POLR2L FBXL19 RPLP0
